Paper: PMC10808987
Source: Rummagene, which extracts columns of genes from supplementary tables. Genes are given as human symbols even where the study used another organism, and not in the table's order.

Column: mmc3.docx-0-Gene
Genes (5): ATG9A GAPDH MAP1LC3A ULK1 VMP1
